Gene lists read by software from the paper's tables and supplementary files (Rummagene). Names were converted to human gene symbols, whatever the organism studied; row order is not kept.

Genes (8): BDNF, PRL, TRH, OXT, NPY, POMC, PMCH, GHRH
Column: Table1.DOCX-0-Abbreviation
Caption: Click here for additional data file

Genes (30): LUC7L2, CMPK2, ABCA9, TTC23L, ZG16, SYNDIG1, FCER1G, LRMDA, ADRA2B, DHRS9, CRHBP, INHBB, APBA2, CYP2E1, KRT5, ASB12, TSSK3, WNT10A, SELP, SLC30A2, HLA-A, CDKN1C, APOBR, LMO2, TMEM100, ANKRD53, KISS1, SOX30, TNFRSF10A, SIX2
Column: DataSheet3.XLSX-GO_Biological_Processes_Up-Genes
Caption: Click here for additional data file

Genes (17): HSD17B2, FOLH1, CFAP53, ALPL, FABP1, MYB, CYP11A1, SLC38A5, NALCN, ITGB1BP2, PROM2, SLC22A16, CLDN4, NOXO1, FCMR, UCN2, OR2C1
Column: DataSheet3.XLSX-GO_Biological_Processes_Down-Genes
Caption: Click here for additional data file

Genes (34): SLC38A5, PAQR9, APOA2, ALPL, HSD17B2, SYNRG, CYP11A1, SLC22A16, ITGB1BP2, FABP1, PROM2, MYB, ZNF365, FOLH1, CPLX4, OR2C1, MTNR1A, GNAT1, ENPP3, CFAP53, NALCN, RGPD4, PAX6, GPX2, UCN2, CLDN4, SPACA3, TM4SF20, NOXO1, SGPP2, PCDH11X, FCMR, PPP4R4, A1CF
Column: DataSheet3.XLSX-GO_Downregulated_Updated-Genes
Caption: Click here for additional data file

Paper: PMC9561106
